Gene lists read by software from the paper's tables and supplementary files (Rummagene). Names were converted to human gene symbols, whatever the organism studied; row order is not kept.

Genes (55): ADGRL2, ARHGEF3, ARMS2, BET1L, BIN3, BLVRA, BMP3, BMP4, C19orf47, CAPRIN2, CASZ1, CDK8, CDKN2C, CHMP4B, COL2A1, COQ8A, CREB1, CREB5, CUL3, DCPS, DDX5, DNMBP, EFNA3, FGFR3, FKTN, GPATCH1, GSTM2, HMGA2, IPO8, JAG1, KCNQ5, KLF10, MANBA, MVK, NECTIN2, NEK4, NTN1, OCA2, PACRG, PEX5L, RARB, RBFOX1, RHOT1, SEMA4D, SEPTIN9, SIRT3, SLC24A3, TENT5C, THSD7A, TRIB2, TSPAN10, TTC19, WWP2, ZBTB7C, ZNF800
Column: 41467_2024_53212_MOESM4_ESM.xlsx-Supplementary_Data_1-nearestGene

Genes (127): A2M, ABCC2, ACTG1, ADGRL2, APOE, ARL4D, ARMS2, ATPAF2, ATXN7, BAG6, BET1L, BIN3, BLVRA, BMP3, BMP4, C3orf49, C8orf58, CAPRIN2, CASZ1, CCAR2, CD34, CDC42BPA, CDKN2B, CIMAP1A, CLEC18A, CNTNAP1, COA1, COL2A1, COPRS, COQ8A, CPT1A, CREB1, CREB5, CUL3, DCPS, DDAH2, DDX39B, DHX8, DMRTA2, DNMBP, DPM2, DRC3, EEIG1, EFNA1, EIF2S2, ETV4, FAF1, FKTN, FSD1L, GID4, GLT8D1, GNL3, GPATCH1, GSTM2, HAPLN2, HLA-DQB1, IFITM2, IFITM3, IGHMBP2, IQGAP3, ITIH1, JAG1, KRTCAP2, LRRC37B, MANBA, MCCD1, METRNL, METTL21A, MICB, MMAB, MRGPRD, MRGPRF, MRPL21, MTMR3, MVK, MYO18A, NCOR1, NECTIN2, NEK4, NFAT5, NOB1, NPLOC4, NQO1, NRIP1, NT5DC2, NTN1, OCA2, OR12D3, PBRM1, PDE6G, PDGFRA, PDLIM2, PEX5L, PLCE1, PLEKHA1, PLEKHH3, POU5F1, PRRC2A, RAB34, RALY, RARB, RHOT1, RHPN2, RIC8A, SALL1, SCD, SEMA4D, SHROOM3, SLC24A3, SPCS1, STAB1, STK17A, SUZ12, TENT5C, THOC7, THSD7A, TOM1L2, TOMM40, TRIB2, TRIM32, TTC19, TTC7A, UBE3B, UQCC5, UTP6, WWP2, ZSWIM7
Column: 41467_2024_53212_MOESM4_ESM.xlsx-Supplementary_Data_2-Supplementary_Table_1; 41467_2024_53212_MOESM4_ESM.xlsx-Supplementary_Data_2-SYMBOL

Genes (20): C8orf58, CAPRIN2, CREB1, DPM2, EEIG1, GNL3, GSTM2, IFITM3, IGHMBP2, JAG1, MANBA, METTL21A, MRPL21, MTMR3, NCOR1, NT5DC2, RHOT1, TOM1L2, TTC19, UTP6
Column: 41467_2024_53212_MOESM4_ESM.xlsx-Supplementary_Data_2-peripheral_blood_eQTL

Genes (60): ATPAF2, BET1L, BIN3, BLVRA, C8orf58, CAPRIN2, CASZ1, CD34, CDKN2B, CLEC18A, COQ8A, CPT1A, CREB1, CREB5, CUL3, DCPS, DHX8, DPM2, EEIG1, EFNA1, EIF2S2, GNL3, GPATCH1, GSTM2, HLA-DQB1, IFITM2, IFITM3, IGHMBP2, JAG1, LRRC37B, MANBA, METRNL, METTL21A, MMAB, MRPL21, MTMR3, NCOR1, NECTIN2, NPLOC4, NQO1, NRIP1, NT5DC2, PLEKHA1, RAB34, RHOT1, RHPN2, SCD, SEMA4D, SLC24A3, SPCS1, STAB1, TENT5C, THOC7, TOM1L2, TRIB2, TRIM32, TTC19, UBE3B, UTP6, WWP2
Column: 41467_2024_53212_MOESM4_ESM.xlsx-Supplementary_Data_3-Gene

Paper: PMC11496520
